Paper: PMC5223053
Gene lists read by software from the paper's tables and supplementary files (Rummagene). Names were converted to human gene symbols, whatever the organism studied; row order is not kept.

Column: ENEURO.0253-16.2016.nxml--Symbol
Caption: the 16 candidate biomarkers, OPN increased 3.2-fold after HI and 2.5-fold after LPS/HI injury (**Table 1**)  Plasma proteins that are uniquely associated with HI and LPS/HI brain injury at 24-h recoveryTUBA1BRELNMBL2TAS1R3IGFALSIGFBP3GDAOSTBOPNSTFA3MYO18BSH3BGRLDCPSPLEKHM1CYCSSCARB1
Genes (15): CYCS, DCPS, GDA, IGFALS, IGFBP3, MBL2, MYO18B, PLEKHM1, RELN, SCARB1, SH3BGRL, SLC51B, SPP1, TAS1R3, TUBA1B
